Gene lists read by software from the paper's tables and supplementary files (Rummagene). Names were converted to human gene symbols, whatever the organism studied; row order is not kept.

Genes (15): ALDH1A1, PPFIBP1, SLC12A2, MORC2, GIGYF2, FABP6, BMAL1, SMAGP, GMPPB, PTPRS, DYNC2I2, TOP2A, GBP5, LIN7A, SEPTIN9
Column: Supplementary_Data.pdf-0-Regulatory_factor

Genes (8): RGS4, CSNK1D, AGBL4, TWSG1, AQP1, ADAMDEC1, MSH6, SRGN
Column: Supplementary_Data.pdf-1-miR-16

Paper: PMC12695158
